Paper: PMC3928502
Gene lists read by software from the paper's tables and supplementary files (Rummagene). Names were converted to human gene symbols, whatever the organism studied; row order is not kept.

Column: 1471-2334-14-71-S1.docx-1-Cytokine; 1471-2334-14-71-S1.docx-2-Cytokine
Caption: Baseline pre-cART cytokine concentrations were similar between the symptomatic and control groups (Figure **1**)  Additional file 1Supplementary Tables. Table S1– Cytokine concentrations before cART initiation and longitudinally over the first 12 weeks categorized by incident neuropathic symptom status. Table S2 – The baseline cytokine concentrations, minimum detectable concentrations, as well as the percentage of undetectable levels for each cytokine. Table S3 – Spearman rank correlation coefficients between baseline and all follow-up visits. Table S4 – Longitudinal effect of symptom duration and severity of symptoms on candidate cytokine levels  Click here for file
Genes (7): IL10 IL13 IL2 IL4 IL5 IL6 IL7
